Source: Rummagene, which extracts columns of genes from supplementary tables. Genes are given as human symbols even where the study used another organism, and not in the table's order.

Genes (8): CYP17A1, CYP11A1, SRY, CYP21A2, SULT2A1, NR0B1, NR5A1, MC2R
Column: Table_1.docx-0-Gene
Caption: Click here for additional data file

Paper: PMC10358843
